Paper: PMC8757380
Source: Rummagene, which extracts columns of genes from supplementary tables. Genes are given as human symbols even where the study used another organism, and not in the table's order.

Column: fped-09-798959.nxml--Unnamed_0
Genes (11): CASP8, FASLG, CASP10, ITK, PIK3CD, FAS, PRKCD, STAT3, MAGT1, CTLA4, FADD
